Paper: PMC7285578
Gene lists read by software from the paper's tables and supplementary files (Rummagene). Names were converted to human gene symbols, whatever the organism studied; row order is not kept.

Column: 40478_2020_952_MOESM1_ESM.xlsx-Up_in_Met-Gene
Caption: identify only those genes expressed at a transcripts per million (TPM) level greater than **1**  Additional file 1: Supplementary Table 1. Multiplatform molecular profiling. List of all genes detected at transcripts per million (TPM) > 1 (“Filtered_TPM > 1”) and genes enriched in the liver metastasis (“Up_in_Met”) or intracranial samples (“Down_in_Met”) based on combined absolute expression and relative fold change thresholds
Genes (656): ABAT, ABCA4, ABCA6, ABCB4, ABCC2, ABCC3, ABCD2, ABHD1, ACAA2, ACADL, ACADSB, ACKR4, ACSL1, ACSL6, ACSM3, ACSM5, ACVR1C, ADCY1, ADGRB3, ADGRG6, ADGRV1, ADH1B, ADH1C, ADM2, ADRA2A, ADRA2B, AGMAT, AGMO, AGT, AGTR1, AHDC1, AHR, AKR1B10, AKR1C1, AKR1C2, AKR7A3, AKR7L, ALB, ALDH1A1, ALDH1L1, ALDH3A1, ALDH4A1, ALDH6A1, ALDH8A1, AMN, ANG, ANGPTL1, ANGPTL6, ANK2, ANKRD1, ANKRD29, ANO1, ANO9, APCDD1, APOA1, APOB, APOC1, APOL3, APOM, AQP3, AQP7, AQP9, ART4, ASGR1, ASGR2, ATF5, ATP2B2, ATP8A1, AVPR1A, B3GLCT, BAAT, BAIAP2L1, BAIAP3, BARX1, BCHE, BDH1, BEX2, BEX5, BHMT2, BMP5, BMP8B, BMPR1B, BORCS7, C17orf107, C1QTNF7, C2orf72, C3, C4BPA, C4BPB, C5, C6, C8G, C8orf34, CA2, CA3, CACNA2D1, CAPZA2, CAT, CCDC110, CCDC184, CCDC74B, CCN5, CCR2, CD160, CD177, CD226, CD24, CD3D, CD3G, CD70, CD8A, CD8B, CDA, CDC42BPG, CDH8, CDHR3, CDHR5, CDO1, CEACAM1, CEBPA, CERS4, CES1, CES3, CETP, CFAP43, CFB, CFHR3, CFP, CGN, CHADL, CHCHD10, CHMP4C, CHN2, CIDEB, CLDN1, CLDN2, CLDN23, CLDN4, CLEC10A, CLIC2, CLTRN, CMPK2, CMYA5, CNGA1, CNNM1, CNR2, CNTN3, COBLL1, COL4A6, COLEC11, COLGALT2, CPED1, CPS1, CRB3, CRHBP, CRIP3, CRYZ, CST6, CTNNA3, CTXND1, CXCL10, CXCL11, CXCL14, CXCL2, CXCL6, CXCR6, CXXC4, CYB5A, CYP2A13, CYP2A6, CYP2B6, CYP2C8, CYP2D7, CYP2E1, CYP39A1, CYP3A5, CYP4A22, CYP4F12, CYP4F3, CYP4V2, DACH1, DCDC1, DCHS2, DCN, DCXR, DDO, DDT, DDTL, DEFB1, DEPDC7, DGAT2, DHCR24, DLGAP2, DMGDH, DNAH6, DNAJB9, DNAJC22, DOK6, DPP4, DPT, DPYD, DSG1, DTX1, DYNC1I1, DYNLT5, ECHDC3, ECRG4, ECT2L, EFCAB12, EGLN3, EHHADH, ELFN1, EMID1, ENPP1, ENPP5, ENTPD8, EPHA1, EPHA3, ERBB3, ESR1, ESYT3, ETNK2, ETV7, EVA1A, EXOC3L4, EYA4, F11, F12, FAM180A, FAM241A, FAM47E, FAM76A, FASLG, FBLN1, FBP1, FCGR3B, FCN3, FCRL6, FERMT1, FGF12, FGF13, FGF2, FGFR4, FGGY, FMN2, FMO3, FMO5, FOLH1, FOXF1, FRRS1, FSTL4, FTCD, FTCDNL1, FUOM, G0S2, GABRB2, GAL3ST1, GALNT3, GAS2, GATM, GBP4, GCHFR, GCNT1, GCSAM, GGT1, GIPC2, GJB5, GLRX, GLS2, GLYCTK, GNAO1, GNG11, GNMT, GPAM, GPD1, GPR18, GPT, GPX3, GRAMD1C, GRAMD2A, GRB14, GREM2, GSTA1, GSTO2, GSTZ1, GULP1, GYS2, H2AC6, H2BC5, H3C10, HAAO, HAL, HAMP, HDC, HERC5, HERC6, HGF, HGFAC, HID1, HKDC1, HOOK1, HOXB7, HPGD, HPN, HPX, HSD11B1, HSD17B6, HTATIP2, IDO1, IFI44L, IFI6, IFIH1, IGF1, IGFALS, IGFBP3, IGSF11, IL12RB2, IL15RA, IL17RB, IL18RAP, IL1R2, IL1RN, IL20RA, IL32, IL36R, IRF6, ISG15, ITIH2, ITIH3, ITIH4, ITLN1, KBTBD8, KCND3, KCNH3, KCNJ15, KCNN2, KCNS1, KCNS3, KHDRBS2, KHK, KIAA2012, KIF12, KLHDC7A, KLHL14, KLK11, KLKB1, KMO, KRT7, KRT8, KYNU, LAD1, LAMA3, LBP, LCK, LDHD, LEAP2, LGALS4, LILRB5, LIN7A, LIPC, LIX1, LRG1, LRMDA, LRRC31, LRRC55, LRRN4CL, LUM, LY9, MAB21L1, MAL2, MAOA, MAOB, MAP2K6, MAP3K6, MAP7D2, MAPK10, MAPK13, MAPK15, MARVELD2, MASP1, MAT1A, MBP, MCOLN3, MFAP3L, MFSD2A, MGST1, MKX, MLIP, MLPH, MLXIPL, MME, MOGAT2, MPP7, MPV17L, MS4A8, MSMO1, MT-ND5, MT1A, MT1E, MT1F, MTTP, MUC3A, MYO1B, MYOM1, MYRIP, MYZAP, N4BP2L1, NALF1, NAV3, NCOR2, NEK5, NEU4, NEUROG2, NFE2, NIPSNAP1, NKAPL, NNMT, NOTUM, NOX5, NPC1L1, NPY1R, NR5A2, NRG4, NRTN, NXPH2, NXPH3, OAS2, OGDHL, OIT3, OLFM4, OSGIN1, PACRG, PALM3, PALMD, PANX2, PARP15, PBLD, PCDHA12, PCDHA7, PCK2, PCOLCE2, PCSK2, PCSK6, PDE11A, PDE3B, PDE6B, PDGFC, PDZK1, PER3, PF4, PFKFB1, PHYH, PIANP, PIK3AP1, PIPOX, PKLR, PLA1A, PLA2G2A, PLAC8, PLCB4, PLEK2, PLIN1, PLIN2, PLIN4, PLIN5, PLS1, PLSCR1, PMAIP1, PNPLA3, POU2AF1, PPBP, PPL, PPP1R9A, PPP2R2C, PRKG1, PROX1, PRRG4, PRSS12, PRSS3, PSMB9, PTGIR, PTPN3, RAB11FIP4, RAB26, RASD1, RASEF, RASGEF1B, RASL11B, RBKS, RBP4, RBP5, RDH16, RDH5, REEP6, RERG, RGL3, RGN, RIDA, RIMS4, RINL, RIPOR3, RLN2, RNASE4, RND1, RNF182, RNF43, RPRM, RSAD2, RTP4, RUFY4, S100A8, SAA1, SATB1, SCARA5, SCEL, SCGB3A1, SCN9A, SDR42E1, SELE, SELENOP, SEMA3C, SERPINA1, SERPINA5, SERPIND1, SERPINF1, SERPINF2, SERTM2, SGCE, SGK2, SGPP2, SH2D3A, SH2D4A, SHBG, SHMT1, SIM2, SIT1, SKAP1, SLAIN1, SLAMF7, SLC16A10, SLC16A11, SLC16A7, SLC16A9, SLC19A3, SLC1A2, SLC22A1, SLC25A13, SLC25A18, SLC26A1, SLC26A7, SLC27A2, SLC27A5, SLC27A6, SLC34A2, SLC38A3, SLC38A4, SLC39A14, SLC45A3, SLC51A, SLC5A9, SLC6A1, SLC6A12, SLC7A9, SLC9A2, SLC9A7, SLITRK6, SLPI, SMAD9, SMPD3, SMPDL3B, SNAP91, SNTB1, SNTG2, SOCS2, SORBS2, SORD, SOWAHB, SOX5, SOX6, SPATA18, SPON2, SPR, SRD5A2, SRRM3, SSTR5, ST3GAL6, ST8SIA6, STARD10, STARD5, STAT1, STBD1, STEAP3, STEAP4, SUGCT, SYNE4, SYPL2, SYT12, SYT14, SYT7, SYT9, TACSTD2, TBX3, TC2N, TCEAL5, TCEAL7, TCF7, TCIM, TEF, TF, TFPI, TFPI2, TFR2, THRSP, TLCD4, TLR10, TMEM154, TMEM176A, TMEM176B, TMEM184A, TMEM220, TMEM222, TMEM238, TMEM266, TMEM52, TMEM74B, TMEM92, TNF, TNFRSF10D, TNFRSF11B, TNFSF14, TSHZ2, TSPAN12, TSPAN2, TST, TTC22, TTC36, TTC39A, TTC39C, TUBA4A, TULP1, UGP2, UNC5CL, UPB1, VAMP8, VIPR1, VNN1, WASF2, WDR17, WDTC1, WNT4, XAF1, XPNPEP2, YBX2, ZFHX4, ZFPM2, ZNF385D

Column: 40478_2020_952_MOESM1_ESM.xlsx-Down_in_Met-Gene
Genes (549): ABCG2, ABTB3, ACAN, ACTA2, ACTG2, ADAD2, ADAM12, ADAMTS15, ADAMTS16, ADAMTS18, ADAMTS4, ADAMTS5, ADAMTS6, ADAMTS7, ADAMTS8, ADCYAP1R1, ADD2, ADGRD1, ADM, ADM5, AFF2, AICDA, ALDH1A2, ALOX15B, ALPL, ALX3, AMH, ANGPT2, ANGPT4, ANKRD24, ANKRD34A, ANKS1B, ANLN, APC2, APLN, APOD, APOLD1, ARG2, ARHGAP10, ARHGAP28, ARID5B, ARL4C, ARL6IP4, ASPM, ATG9B, ATP1A2, ATP1A3, ATP1B2, AURKB, B3GALT1, B3GALT5, BIRC5, BPIFA2, BPIFB1, BRINP1, C10orf62, C1orf198, C20orf141, C5orf34, CA12, CA4, CA9, CACNA1G, CACNG4, CALB2, CAMK2N2, CASQ1, CASQ2, CATSPER1, CAVIN2, CCDC78, CCDC81, CCDC85A, CCNB2, CD109, CD22, CD248, CDCA2, CDCA5, CDH13, CDH23, CDH4, CEBPD, CELSR3, CENPA, CENPF, CFAP45, CGB7, CHEK1, CHI3L2, CHST1, CHST2, CIT, CKAP2L, CLEC4E, CLMP, CMKLR2, CNN1, CNTFR, CNTN1, CNTN6, CNTNAP3, COL13A1, COL14A1, COL1A1, COL22A1, COL3A1, COL4A1, COL4A2, COL5A1, COL6A3, COLEC12, CORIN, CORO2B, CPA4, CPXM1, CREB3L1, CRHR1, CRLF1, CRTAC1, CRYBB3, CRYZL2P-SEC16B, CTLA4, CUBN, CXCL1, CXCL8, CXCR4, CYP26A1, CYP27B1, CYSRT1, DCC, DCDC2, DCLK1, DDIAS, DDIT4, DDX25, DEPDC1B, DGKI, DKK2, DKKL1, DLGAP1, DLGAP3, DLGAP5, DPF1, DPP6, DPYSL3, DPYSL5, DRD2, DRP2, DUSP4, E2F7, EBF2, EDA, EDAR, EDN3, EFHB, EFNA5, EFNB2, ELFN2, ELN, EPHA7, F2R, F2RL2, F2RL3, FABP5, FABP6, FABP7, FAM133A, FAM156A, FAT2, FATE1, FBN3, FBXL16, FBXL7, FBXO24, FBXO32, FBXW12, FHL5, FIBCD1, FIBIN, FMO2, FN1, FOSB, FOXD3, FOXD4, FOXL2, FOXM1, FOXS1, FRAS1, FRMD1, FRMD7, FSTL3, FZD10, FZD9, GABRA3, GABRE, GABRQ, GALNT14, GALNT15, GALNT17, GALNT8, GALNT9, GCNT4, GDAP1L1, GDF6, GIP, GJA5, GJC1, GLDN, GNG4, GNLY, GPC3, GPC5, GPR37L1, GPSM2, GRID1, GRIK1, GRIN2D, GSC, GZMB, HAPLN2, HBE1, HBG2, HCAR1, HDAC9, HHIPL1, HIF3A, HMGA2, HOXA11, HOXA9, HOXB2, HOXB3, HOXD10, HOXD9, HS3ST6, HSPG2, HUNK, ICAM4, IGF2, IGF2BP1, IGFBP5, IGSF5, IL17RD, IL2RA, IL33, INMT, INSRR, IQGAP3, IRAG1, IRX3, ISM2, ITGA11, ITGA8, ITGAD, ITGB1BP2, JPH4, KAZALD1, KCNA5, KCNC1, KCNG1, KCNJ4, KCNK5, KCNMB4, KCNQ4, KCNT1, KCP, KCTD16, KHDRBS3, KIAA1210, KIF11, KIF14, KIF18B, KIF1A, KIF20A, KIF23, KIF26A, KIF4A, KIFC1, KIR2DL1, KIR2DS4, KIR3DL2, KIRREL2, KLHDC8A, KLHL30, KLHL35, KLHL38, KLK14, KLK8, KRTAP13-4, LAMA1, LHCGR, LHFPL6, LHX4, LIM2, LKAAEAR1, LMO3, LMOD1, LOX, LOXL1, LOXL2, LPAR4, LPL, LRFN2, LRP1B, LRRC17, LRRTM2, LY6H, MAP1LC3C, MAP2, MAP3K15, MAPK4, MATN3, MEX3A, MICAL1, MICAL2, MID1, MINAR1, MKI67, MLLT11, MMP16, MNMIP1, MOBP, MRAP, MRAP2, MRPS24, MUC4, MYBL2, MYBPC2, MYCN, NCALD, NCAM1, NDRG4, NECTIN1, NEFL, NETO1, NEURL1, NID1, NID2, NKAIN1, NKAIN4, NKPD1, NKX6-1, NLGN3, NLRP2B, NOG, NOTCH3, NOX4, NOXO1, NR2E1, NR2F2, NR4A1, NR4A3, NRG1, NRG3, NRXN2, NT5C1A, NTF3, NTM, NTNG1, NTRK2, NUSAP1, NXPH4, NYAP1, ODAD1, OR51E1, OR52N2, OSBPL10, OTOG, OTX1, OVCH2, PAMR1, PBK, PCDH18, PCDH19, PCDHA1, PCDHA6, PCP4, PDE3A, PDE7B, PDLIM7, PENK, PER1, PEX5L, PHEX, PHLDA1, PI3, PIEZO2, PITX1, PKMYT1, PLAT, PLCB1, PLCXD3, PLK1, PLK5, PMEPA1, POLQ, POLR2F, POSTN, POU3F3, POU6F2, PPEF1, PPP1R1B, PRND, PRR11, PRSS23, PTGER1, PTGES3L, PVALB, PXDN, PYGM, RAET1G, RARRES1, RASGRF1, RASL12, RASSF2, RBFOX1, RBM20, RCN3, RGMA, RGS1, RGS7, RGS9BP, RHOV, RIBC2, ROBO1, RRM2, RSPO2, RSPO3, RTEL1, S100B, SACK1D, SAXO5, SCG2, SCG5, SCUBE3, SDK2, SEMA5A, SEMA5B, SERPINE2, SFRP1, SFRP4, SGCD, SGCG, SH2D4B, SH3PXD2B, SHC4, SHISA6, SHOX2, SIAH3, SKOR1, SLC12A3, SLC1A3, SLC1A5, SLC22A2, SLC22A6, SLC24A5, SLC2A1, SLC2A3, SLC44A4, SLC51B, SLC52A3, SLC7A11, SLC7A4, SLCO1C1, SLCO4A1, SLIT3, SMOX, SMTNL2, SNAI2, SNCAIP, SOX11, SPAG4, SPARC, SPC24, SPC25, SPRY1, SPTSSB, ST6GALNAC3, STARD13, STARD8, STC1, STC2, STOML3, STRA6, SULT1B1, SULT1E1, SYT2, SYT5, TAFA3, TAGLN, TAGLN3, TBC1D2, TCHH, TEKT2, TEX14, TFF3, TFRC, TGM3, THBD, TICRR, TIMP4, TLDC2, TMEM132A, TMEM132C, TMEM132D, TMEM145, TMEM35A, TNN, TNNI1, TNNT3, TOP2A, TOX, TOX2, TP53TG3D, TP73, TPX2, TRARG1, TRDN, TROAP, TRPC6, TSC22D3, TTC34, TUBB2B, TWIST2, UBE2C, UNC13A, UNC80, USH1C, VASH2, VAX2, VCAM1, VSIG1, VSTM4, VWF, WDR62, WNK2, WNT11, WNT2B, WSCD2, XYLT1, ZBTB16, ZFP36, ZNF385C, ZNF469, ZNF536, ZNF556, ZNF560, ZNF608, ZSCAN4
